Paper: PMC9671879
Source: Rummagene, which extracts columns of genes from supplementary tables. Genes are given as human symbols even where the study used another organism, and not in the table's order.

Column: 41598_2022_Article_22465.nxml--IL17_signaling
Caption: in the current study, the sensitivity analysis of 3 published UC microarray datasets (GSE38713, GSE23**5**)  Top 50 most up-regulated among shared genes between Psoriasis (NTC03210961) and UC (GSE38713-GSE23597-GSE16879)34PS microarray from C250_1001log2FCCXCL13TCN1CXCL1TNIP3KYNUVNN1GZMBCCL20MMP1MMP12OAS2CXCL10EPSTI1SAMD9CXCL2ISG15HPSECCL3ZC3H12ACXCL9LCN2S100A9IFI6IDO1BCL2A1IL1BMX1RND1CD80RTP4CCL4FCGR1BWNT5API3LIPGCXCL11CXCR2PLATAPOL1CASP5FCGR1ALRP8XDHOAS3TDO2CHI3L2IRF7FPR1MX2SLAMF7
Genes (46): CCL11, CCL2, CCL20, CCL22, CD70, CDC25A, CEBPB, CLCF1, CXCL1, CXCL3, DEFB1, EDA, FOS, IL11, IL1A, IL1B, IL33, IL7R, LCN2, LTA, LTB, LYN, MAPK11, MMP2, MMP3, MMP9, MRAS, MUC5AC, NOS2, OSM, PGF, PIK3CD, PTGS2, RGS16, SHC1, SLC2A1, STAT1, TGFB2, TGFB3, TNF, TNFRSF11B, TNFSF11, TNFSF13B, TNFSF8, TNFSF9, VEGFC

Column: 41598_2022_Article_22465.nxml--Role_of_IL17A_in_psoriasis
Genes (6): CCL20, CXCL1, CXCL3, CXCL6, S100A8, S100A9

Column: 41598_2022_Article_22465.nxml--Symbol
Genes (49): APOL1, BCL2A1, CASP5, CCL20, CCL3, CCL4, CD80, CHI3L2, CXCL1, CXCL10, CXCL11, CXCL13, CXCL2, CXCL9, CXCR2, EPSTI1, FCGR1A, FPR1, GZMB, HPSE, IDO1, IFI6, IL1B, IRF7, ISG15, KYNU, LCN2, LIPG, LRP8, MMP1, MMP12, MX1, MX2, OAS2, OAS3, PI3, PLAT, RND1, RTP4, S100A9, SAMD9, SLAMF7, TCN1, TDO2, TNIP3, VNN1, WNT5A, XDH, ZC3H12A
